Source: Rummagene, which extracts columns of genes from supplementary tables. Genes are given as human symbols even where the study used another organism, and not in the table's order.

Genes (11): IL33, MAPK10, IL18, MMP9, CCR7, IL2RG, FLT3, IDH2, CCL5, EZR, CXCL9
Column: 41598_2024_Article_55513.nxml-Table_1-Gene; 41598_2024_55513_MOESM5_ESM.docx-0-Gene

Genes (150): F3, CXCL10, ADORA2A, HP, STAT1, CEBPE, NR3C1, HGF, HSPB1, CCL21, MMP3, CCND1, SPP1, TLR4, BCL6, ANXA1, MAPK10, CAT, PTX3, OSM, TTN, TFRC, CA12, ANGPT1, CD34, LEF1, MDK, BAX, ACKR1, IDH2, IL18, PDGFRA, IL6, RPS10, C1orf35, DES, ANXA3, PLA2G4A, JUN, FOXP3, SERPINC1, FGF2, FCGR3A, SELL, GNAI1, LEP, CXCL2, CALR, CCL11, TF, CDKN3, FOXO1, EGLN3, PRKCA, CSF3R, IL13, IL2RB, KDR, CX3CL1, TIMP1, PLAU, CTLA4, MUC5AC, PIK3R1, CCL17, PPARA, CCL20, EZR, PECAM1, SELE, MME, VIP, CCR3, ISG15, ERG, ACKR3, FLT3, CSF3, MMP8, ST3GAL4, SELP, PSMD3, CCL16, STAT5B, EMP1, SPINK1, TERT, GSN, IL2RG, PDCD1, LRRC56, EPCAM, CDKN2A, BMP6, RARA, VWF, FN1, S100B, EDN1, RETN, THBD, CD209, CKAP2, CXCR4, SOCS3, CXCR2, NOD2, EPO, TREM1, CCR7, IL33, S100A9, CD36, MET, CXCL11, FANCD2, VIM, MUC5B, CLEC7A, MMP9, CTSD, CTSG, CA9, EGFR, FCGR1A, LMNB1, EGF, CAMP, SERPINE1, PLAUR, S100A8, CXCL3, ESR1, ERBB2, CCL5, ITGAL, CD80, CCR4, PTGS2, CXCL9, CXCL12, KIT, SIRPA, CEACAM6, BIRC5, PPARG, MUC1, FUT7, STAT5A, IL17F
Column: 41598_2024_55513_MOESM3_ESM.docx-0-Gene

Paper: PMC10912776
